Paper: PMC9297641 (part 65 of 92)
Source: Rummagene, which extracts columns of genes from supplementary tables. Genes are given as human symbols even where the study used another organism, and not in the table's order.

Column: 12920_2022_1306_MOESM3_ESM.xlsx-GO_gene_sets_used_in_the_GSEA-Unnamed_180
Caption: Additional file 3. GO and KEGG gene sets used in the GSEA
Genes (703): EXTL3, HTR1A, TRAF6, INCENP, CSPP1, SELP, PTPN3, SIRT6, PPT2, NOS3, FGFRL1, PDC, TRIP13, PRPF38B, LGALS9, MAPK1, SERF1B, PEX1, TSC1, TCF4, SART1, BCHE, VCPIP1, ID3, PUS7, MTMR14, TTN, BAK1, GMPR2, PDE4D, STK11, RBM4, OPA3, ESR1, KCTD10, SORL1, NTRK2, PRKCA, SRD5A1, PAK2, GABRG2, CANT1, HSFY1, SMAD7, MMP2, IFNA16, SLC22A13, RPS16, EDAR, POLG, MAD2L2, ATP6V0B, CTNNB1, PCDH12, ATPAF2, GRIPAP1, AP4S1, MUC1, ARX, NID1, HERC1, BAZ1B, TBCC, ABCA4, SFRP2, KCNJ10, CDK5RAP3, NEK9, MID1, PODXL, WNT7B, BBS9, SREBF2, TIMP1, JMJD1C, TBL1X, HKDC1, COX15, NGFR, YES1, TRPV4, MSN, MARK1, BMP6, GATA2, PTP4A1, ASPM, DVL3, MFGE8, PIN1, CACNB3, MYOCD, LAG3, PIP5K1A, RAB11A, BMP2, STAT5B, BBS1, SETDB2, CCNB1, ITGA6, ACVR1, LAMC1, PEX10, PSMC1, CTNNBIP1, PLCG1, GFI1B, IGLL1, RHOT1, WNT2, CASP10, DRC9, PITX1, WT1, PRKAR1A, BLM, PRKDC, PTPN14, PKP4, MIDN, ALPK1, FBXO38, NOM1, NF1, NADK, C9orf72, FBN1, CHD8, EPB41L5, DNAJC3, SEMA7A, RYR2, RAP1B, TPI1, MTMR2, BECN1, KCNK16, PRNP, XPO4, MAPK3, PPP2R5B, SEMA4A, UBC, MED25, TRERF1, PRCP, NFATC1, PIGC, NFKB2, CLDN1, VPS13B, XPO1, IDH2, RTTN, ASAH1, MYO1C, MON1A, SOX15, MID2, HTR1D, TNPO3, ERLIN2, S100A9, CBL, MYO1E, ATM, JUP, DSP, KCNAB1, IGFBP7, NUP43, DYRK1B, CLMN, ITGB1, GAL, CLOCK, MEIS2, LCP2, ZBP1, PSMC3, FIP1L1, HMGB1, ARRDC4, MAN2B1, ATRX, MEOX1, SLC25A19, TUBB, KCNAB2, SUZ12, BYSL, VAMP1, IGF1R, BPY2B, RAB27A, CPT2, PIK3CA, PSMB10, SMARCE1, EPS8L1, ABHD5, PSMA7, ATP7A, TULP3, CFH, STXBP1, SCD, CARD11, SMARCC2, CYP4F3, RNF8, PPP2CB, SLC6A20, DYRK3, ZW10, SLC38A1, LIG4, RPS24, RAD23A, MAPT, UNC13D, PSMD10, LGMN, EP300, RFC2, AQP3, DHX37, INPP4A, OSM, ACACA, UBE2T, BTG2, SCYL1, AZGP1, NDEL1, ANKRD11, RRM2B, SKI, SMAD4, NEUROD2, GHRL, PSMD4, SNX19, CDH2, ACOX2, SET, MEIS1, TAP2, OAT, FOXC1, ARHGEF5, TERT, RBM11, TRIM37, RBX1, SMN1, CLEC7A, NOS1, KCNK4, PFDN2, ATP2B4, BCL11B, WDR19, SPAG1, SYNE1, NMB, CACNG1, FMNL1, RAP2A, DUSP26, TIAM1, TRNT1, NDE1, BAG4, ARHGAP22, PEX6, SLC28A3, TCIRG1, PIK3CD, LCK, GPR35, SEMA3E, OTX2, CHST2, PPP1R12A, CYP4V2, TRPM7, CLCN7, KCNK1, IL23A, SPIRE1, MLLT6, SLC4A8, RPLP1, SURF1, CDH22, KCNN3, MAPK10, UCHL1, JARID2, DNAJC6, SLC12A6, CLDN16, SNCA, STX1A, MTHFR, LAMA3, SERPINI2, ATP7B, TGFBR2, UBL4A, PMM2, SLC8A1, GPC3, FBLIM1, CSF2RA, CUL4B, POM121, CEP290, ZRANB3, MIPEP, RIC8B, PSMD1, MMP19, PRKCH, STAG2, EVL, RHEB, TANC1, DPM2, VPS33A, RNF135, P2RX3, ZNF224, TNFSF13, SOX10, CXCL5, HCN1, QRSL1, RUNX1, ARF6, FANCA, BCR, GATA1, PDGFA, EXT2, VAMP2, TSEN2, HNF4A, S100A8, LAMA2, SDHD, TBXA2R, POLR3A, CFL2, IFT52, DOCK8, PRKACA, PKD1, HAO1, CCNF, GALNT12, SUSD2, MCTP2, GBA1, PRKCD, NME2, CAV1, SLC16A7, OR52N2, PLA2G7, CYP2S1, MFAP1, COL1A1, P2RY12, RIOK2, CD34, HLA-B, PTEN, IFT80, OPA1, GRM8, DHDDS, SSH1, ANK1, MTMR10, MIF, PPARD, RNF5, ARFGAP1, COX4I2, PHF21A, FRG1, PIM3, LYAR, LPIN3, NOLC1, CPNE1, IRAK2, PPARG, MTDH, OR51E2, GPR101, SMURF1, SCN1B, TYROBP, GPHN, AGRP, PKMYT1, BMPR1A, RPS6KA1, NUP160, MYD88, MAP2, FBXL17, LRP12, CDH1, SRP68, WNT1, RASA1, DNAI1, AHDC1, IL2RA, PARP9, CLN6, CDC42, TMOD4, PPP1CB, CA2, SPOP, C3, SEMA3F, PDE6D, TBCD, POMC, LATS1, RAB8A, ACVR1B, ATAD1, LIMK2, TBC1D23, ITPR2, CD74, CD86, PNKP, SMAD3, RGS4, CCT3, CD38, MNS1, COG1, USP15, PSMD8, SLC35D1, MMP9, TMEM67, NRAS, LARP6, PLA2G10, ADAM9, ACTL6B, PSMC4, CHST12, MRPS22, POLR2A, PKNOX1, MAGEL2, KIF14, RBM28, LYN, G6PC2, PLAUR, TMEM38B, MAP3K3, NKAP, COXFA4, RAB34, H6PD, INS, MRPS9, BCL2, NRP1, PROC, KCNA1, GRWD1, BCL10, APBB1IP, NDUFS1, EZH2, NLE1, TGFB1, RPL10, RPS10, EPX, B4GALT6, SMPD1, WIPI1, BDNF, DNM1L, SUMF1, TNNI3, ADIPOQ, PRKAB2, RIPK2, PHKG2, UPK3A, RPS29, GREM1, ZC3H12A, TNFRSF1A, FUBP3, USP9X, IDS, EHMT1, ARL2BP, ACVR2A, CASQ1, IL6R, FGF9, EMG1, LRP1, SKIC2, IDE, MFN2, DDX6, EIF4G1, CA4, IL1RAPL1, NDUFB10, HMBOX1, CXCR4, HMGA1, KCNQ1, HTRA2, IRX4, FZD7, DBT, PPP3CA, ATP8A2, ERCC3, DNMT3A, SHH, TRIM25, REV3L, FANCL, RAB8B, CAPG, MAP3K7, C19orf12, NUP85, XYLT2, SETMAR, SAA1, TGM3, TLR2, AP3D1, UCP2, SKAP1, ELN, VPS35, ABCG1, PIGN, SLC22A1, PDLIM1, DARS2, MOCS2, SBDS, CALB1, PDYN, TERF2IP, MCOLN1, RPS6KA3, FANCC, NDUFB2, PDCL3, PCBP2, SLC24A3, IFNG, TMSB10, TAS2R5, NPHP1, ALPL, PLAA, ATP6V1H, NUP98, AXL, BTK, DST, RAB1A, RAD21, SREBF1, NQO2, CALCA, NUP37, NUP107, TRPC5, OPTN, DBNL, PKD2, MLLT3, GALT, PSAT1, PPM1D, CD19, RNASEH2A, FXR1, CCND1, RNF113A, ARF1, HIF1A, NBN, TRIAP1, IL7R, ITCH, SFRP1, HADHA, ARRB2, SERPINB9, PRKAA1, RELN, USP44, NDUFB8, UBB, FOS, ARG1, DDX49, PIGV, FBXW11, SFTPD, CRADD, KPTN, RDH12, TBL1XR1, RGS16, CTNND1, SIM1, PRKCI, NPEPPS, VGF, RHOA, SLC6A9, WNT16, ACAT1, NUDT15, ATOX1, DOCK5, RIT1, MN1, TBC1D24, MYO7A, BRAF, LIMS2, PEX14, AGPS, MECP2, HESX1, SDHB, LDHA, MMP15, DUSP22, ARID1A, BRCA1, ALS2, KCNN4, FZD9, TGFB3, CUL5, STEEP1, ERCC5, PPOX, TALDO1, RFX5, SLC3A1, PSEN1, FGFR3, IDUA, RPL15, POMGNT1, EIF2AK4, TBX3, CASP8, RBL1, BUB1B, POMT1, IL27RA, UBE2A, YTHDC2, POMP, DYRK1A, PMPCB, CYB5A, MPL, ARSB, DPM3, SOX14, DMPK, NDUFB1, GRN, FOXP1, APC, EBF3, TAPBP

Column: 12920_2022_1306_MOESM3_ESM.xlsx-GO_gene_sets_used_in_the_GSEA-Unnamed_181
Caption: Additional file 3. GO and KEGG gene sets used in the GSEA
Genes (701): PLAUR, CAMK2B, RHEB, TRIT1, SLC38A5, CNOT3, B4GALT5, NR1H2, NFE2L2, CD38, SFRP2, PPP1R3E, LPIN3, ITGB2, CITED2, ANXA11, EXOC1, RAPSN, AMOTL2, PPM1D, RET, PSMB1, SETX, NSUN5, SSTR2, COASY, TNFSF15, METRN, EHHADH, PPCS, PDHA1, SH3PXD2B, SPTLC1, LMX1B, SKAP1, RNF4, IFIT2, HCCS, RAP1A, BAG3, TBC1D19, OR52E6, PLSCR1, FUS, TNF, SPARC, SET, MAP4, GIMAP4, PIGX, GPR37, PRSS12, TMOD3, WNT5B, RBL2, CHD6, SH3GL2, LAMP2, SOAT1, LANCL2, ABCD1, TRIM54, SLC6A8, DBNDD1, NAGS, TESK1, PHYH, SMAD4, FAM111B, CALB1, RHOC, MMP1, NOTCH2, IVNS1ABP, SOX6, TEK, BCR, PEX6, RNF135, MAGEF1, ALG9, ATM, CASP2, PDE6A, PAK3, RIPK4, PKD1, HMGB1, MKS1, CUL4A, MID2, TERT, LGALS8, PDGFB, BRAF, SNCA, PKHD1, PPARD, SEMA3E, CHD7, SLC10A7, KCNQ1, LATS1, BAD, TUBD1, RNF185, STAT6, AP2S1, CALM1, TGFB1, PTPN4, POLA1, SYN2, INSM1, MBTPS2, RREB1, ELN, CNDP2, AXIN1, SESN2, CEACAM1, ABCG1, S100A8, SUCLG1, SLC67A1, PODXL, PON2, MTIF2, CLN5, SYK, IFT80, WRN, PCDH19, TGIF1, PTPRN2, GSK3A, CTBP1, TAS2R3, GLTP, THBS1, PTPRF, LCN2, JUP, ZDHHC9, SPARCL1, SATB2, PRPS1, BMP7, PTPRN, UCP1, TGFBR2, RNF6, NF1, PLEKHA2, SON, TFEB, SERPINF1, ACOX3, AGRN, CTCF, NMNAT3, DYRK1B, PMS1, IGFBP3, PLAGL1, MRPS6, FBLIM1, BSCL2, NDFIP1, HRAS, CYP4V2, FASLG, ZBTB17, MTR, LOC102724197, RSRC1, RAB11FIP3, USP9X, NOVA1, MCM2, LSM2, ZAP70, PLCG1, AADACL2, NDUFB3, HMOX1, THBD, PIK3C2A, DOCK6, RBM28, PTDSS1, MFHAS1, SNAP23, COL2A1, ADARB1, MGAT1, PENK, BNC1, FARS2, MCC, CALR, ZFP36, SLC6A6, SMG7, SLCO2A1, JPH3, MCL1, P2RY12, TIMP2, LTK, NSFL1C, MBD5, ZMYND15, TYROBP, IFNA21, THG1L, PPP2R1A, SRF, PSMD2, MAD2L1, SCARF1, CNOT12, JPH4, CD247, NTRK1, HSD17B4, TBCD, ITGB1BP1, NUDT2, RHOB, RPL18, GNAS, HCN1, NBN, KCNA3, MMP17, ZNF354A, ARSB, SRCAP, SLC39A13, JAK2, FANCL, RARRES2, PSMD11, H6PD, DNM1L, CAPZA1, RAC2, CDCA7, SLC39A8, MRPL33, MOCS2, ATP1A1, LEF1, WDR1, TCF4, IFT54, ITGA2, PIGN, TTC7A, SH3GL1, IRF3, CRB1, OGDH, TCOF1, CD244, NCK1, PORCN, MRPL44, PUS3, OR2V2, NEUROD2, SLC22A5, HSP90B1, NUP85, SLC22A13, ALDH1A2, P2RX7, PNPLA2, ZBTB7A, UVRAG, POMGNT1, MSH2, SETD3, SMARCA4, HIRA, SEMA7A, CHMP2B, DACT1, VDR, PRMT2, BARD1, BMPR1A, CHRM3, DNAJA3, MYO1C, EVI5, NFE2L1, INPPL1, PPP3CA, CHN1, SMAD7, WDR33, IGLL1, HERC5, KIAA0586, FOSL1, TPRKB, CDH23, FANCG, RPL26, PTPRA, AGPS, MIA3, MYO7B, TAPBP, ZBTB16, CCND1, CARD11, DAG1, NANS, RFWD3, AHNAK, MCCC2, PTEN, LRP6, PSMF1, LBR, PEX13, TGFBR3, CAND1, PSMD1, HELLS, ANGEL2, MAG, SOX4, MYB, SPSB4, BIN3, SMARCD1, NSDHL, CDC23, INPP5E, LRRC8D, TRPC6, PSMC4, TRPM2, PDXP, ITGA2B, RFXAP, EIF2AK4, PSMD9, DCPS, LIPA, ZMPSTE24, SLC35D1, VEGFA, PTPN2, SLAMF1, SUV39H2, TPM3, PAFAH1B1, RPS6KA2, OSM, PTCH2, IRF5, TIE1, BTD, CSNK2B, KCNAB1, TSG101, NDUFB2, HYAL3, MKLN1, GMFG, MFNG, EXOC4, SMURF1, TM7SF3, MAD2L2, SMN2, RUNX3, OPRM1, GPR101, ITCH, TBCE, CRLF2, DTNBP1, MAP3K1, MCTP2, ADM2, SCN1B, SETDB1, TAF15, RHBDF2, DYRK1A, MYH7, RPS27A, RPS7, ETNK2, MAP1LC3A, GCH1, PSMD12, MAN2B1, NDUFS2, RNF113A, OSBPL2, ROBO3, LGMN, AURKB, BAG4, PLCG2, DHDDS, SDHC, PTK2, TBL1X, UTRN, XRN1, FADD, GDAP2, WNT1, NRAS, TNFAIP3, BTBD7, KISS1, ACTL6B, KIAA0753, MYC, RPS11, DCHS1, STK11, ZFP36L1, NLGN3, CASP3, METTL2B, CDCA8, MAP2K4, STIM1, TSFM, VIP, RNF13, MAPK1, MLH1, CD40, NFIA, CD81, PIM3, ALDOA, IL4, PHLDA2, DHX38, ANLN, PSMC2, ACVR2A, ACVR1, CACNA1A, ALG12, SLC4A11, SIM1, INPP5A, RGS10, KRT26, PIK3CB, RDX, MYO5A, HTR1E, PTPN6, COLEC11, TTN, PPARA, TERF1, NSD1, PPIA, SCN3A, ATRX, PROS1, RNF5, SRR, FTSJ1, SARS2, MTMR4, BDP1, HTRA1, PSEN1, WDFY3, ARG2, POLK, SLC22A4, OBSCN, PAG1, RAD51C, DIABLO, WNT6, TBX19, CLCNKB, C1QBP, FGF9, KIF23, VAMP2, GNRH1, LAMA3, SHANK3, KLK7, PPP1R12A, MDH2, MAP3K4, KRAS, FXYD2, ATP8A2, IDH3A, SLC25A24, SMARCAL1, S100A9, BBS1, CFC1, GAD1, CDA, AIFM1, PAK1, RAB3A, SLC8A1, IL10, FBXO38, SYNE1, HCFC1, ATP6V1G2, C4A, PPP2R5D, UBE2W, PDCD1, SHH, TRIM39, SH3GLB1, AZGP1, DNAJC19, PLA2G12A, ENPP1, CTRB2, PIGY, HNMT, PRMT7, PFDN4, DENND4C, GADD45B, IDS, ZNRF3, MEF2A, FAS, ERCC5, ZC3H12A, NCAPG2, PRKCD, PRAM1, BTF3, DVL1, ATP2B4, RBM15, PDGFA, PRKACA, KLRC2, GSK3B, RASIP1, HYCC1, MCM3AP, UROS, ACAA1, SEMA4A, IL27RA, HLA-DPB1, RAB27B, MTX1, EXO1, CLTC, LMAN1, NOG, NDUFB8, HES5, SLC25A12, SMO, ATF4, CD44, INSIG1, ONECUT2, SLC8A3, USP9Y, FGF3, SOD1, MAPT, PIK3R5, NOTCH1, MSN, SGPP1, SMARCE1, RAD21, CYP4F12, XRCC5, C5, EGLN1, RIOK3, RHBDD1, ZIC2, PTPN22, CLPB, PDGFC, ZDHHC7, STEEP1, LACRT, PRKCE, STAT5B, GTF2IRD1, GDNF, KIF5A, TPI1, ERCC2, POLR1D, GLYCTK, CNBP, MAPRE2, SFTPC, TPP2, TRAT1, SLC16A2, MED12, SLC1A2, MKKS, PPP2CA, IDH1, CANT1, HLA-B, C9orf72, NFKB1, PDK2, PFDN5, RAB22A, OPA1, TMEM38B, TMEM109, STX7, KLHL7, PA2G4, SNRPN, NDRG4, DEPDC5, RPS17, MMP14, PNN, PRDM2, CBLB, DMPK, KPNA1, ANKRD55, UBE2B, RYR3, PPARG, CUL3, IKBKG, PMM2, GBA2, MAPK8IP1, BRSK1, SOCS3, PDGFRA, CRLF1, SDHD, EHMT1, PICK1, BCL11B, DARS2, RASA2, PKP2, TAF1, DCTN5, KCNK3, BUB3, TBX22, BST1, ARMC9, MYH6, PRC1, INPP4B, PRKCI, TSC2, SLC1A4, PIAS1, PER1, PIGQ, TSPAN7, EXOC7, LMOD3, MPV17, BBS2, BRIP1, SPATA7, PLS3, SLC30A3, NUDT11, PRKCA, PSAT1, SUCLA2, NME1, TRIM36

Column: 12920_2022_1306_MOESM3_ESM.xlsx-GO_gene_sets_used_in_the_GSEA-Unnamed_182
Caption: Additional file 3. GO and KEGG gene sets used in the GSEA
Genes (692): CD69, IFT80, RBM23, NDUFS3, NXN, LATS1, SYK, AQP2, P4HB, MAN2B1, DDI2, FOXP1, ACO2, ADAM15, MNAT1, RHBDD1, HMOX2, AHR, CARD11, PIK3C2A, LETM1, TSEN2, NAGLU, CEACAM1, MRPL19, PPT1, PIGL, MYH9, PSMA1, SOD1, ATP2A1, NEB, NDFIP1, LRP1, USP26, HOXA1, TCF7, NDUFB3, EXOC2, ITK, LCK, SRC, RPL23, VAV1, PRKAG2, RELA, HTRA1, RHOG, VPS16, RPS12, DARS2, BPGM, PSMD10, TCF4, AZU1, FLT4, TRIO, RNF103, SLC23A2, PRTN3, ACACB, RIN2, RTN4R, PLA2G6, COQ5, RNF43, KRT17, RTN4RL2, DLST, CCNG1, LCP1, NUMB, SMPD1, TRIM24, MGAT1, THOP1, WDR81, YARS2, RNF5, TBC1D2, MAP2K1, PRKACB, IGFBP5, PSMD1, PTPRS, PDPK1, SERTAD2, CD81, P2RX1, RGS12, RBPMS2, SOCS3, SH2B1, CHUK, ABCC9, BGN, H6PD, TGFA, SLA2, MX1, MPPE1, CCL19, SLC35A2, GNPTAB, PLD2, ANXA9, CNOT3, CASP2, PDK4, PSMC3, ACE2, DDC, PTPRN2, EDA, SSTR2, CACNA1H, RNASEH2A, MAPT, RAB3B, AP3D1, SLC11A1, NEK2, STXBP1, TIMP4, STK40, SMARCE1, SDHB, KDR, PLEK, PRICKLE1, RRM2B, DKK1, THG1L, IL12A, PTPN6, ATP2B1, CDC14B, RET, STAT5B, IFT52, RPN1, PLXNA3, WFS1, TSPAN7, FLI1, TRPV1, PEX26, MSI1, FREM2, PPM1A, B4GALT2, CBFB, KCNMA1, BCR, MDK, ALDH6A1, AGPS, ACTR10, RBM28, LEP, SYVN1, SLC25A22, FANCG, ATP6V1A, SYT5, NPAS2, COL7A1, JAM3, TESK1, OGT, TRIP13, UMOD, MAP3K5, SGPL1, CUL3, ADA, LDB1, RPL31, INPP5B, HNF4A, MTMR6, SLC9A1, SOCS5, PACS1, NTRK2, TAS2R4, DPM2, NFE2L2, SMOC1, PSMB2, GCC2, NDP, TMSB4X, PPP2R3C, GPR101, BBS1, PKD2, NTRK1, SAA1, SLC13A3, ALPL, USP7, IGF1, DNAJB14, ZBED1, FURIN, CALB2, FBXO38, PLXNB1, MAP3K1, ZC3H12A, ACTG2, DHX37, HMGB2, BMP8B, DTNBP1, MEF2A, BST2, CEP57, CEP63, IKBKG, PCNA, COQ6, ARG1, WNT2, CLCNKB, TGFBR2, MYO5C, PRKDC, CLN3, KCNAB1, GDF3, ANXA1, DYNC2LI1, MYO9A, TIAM1, IL7R, IKBKB, SFXN3, TBC1D24, APP, TBCE, SOX18, SULT2B1, ERLIN2, SMCHD1, AURKB, TRNT1, RUNX1, ZBTB24, CDK6, GPR161, MTHFR, SOX10, MYO5B, NDN, BEX1, SLC12A6, BCL11B, COL6A2, EZH2, AFG3L2, PTPRJ, HAVCR2, TRERF1, CLTC, RSPRY1, ODC1, RPL5, SIN3A, C4BPA, MRPS5, UBA52, MSN, STRBP, PKN1, OR52E4, EHMT1, RAD54L, GTF2IRD1, CDKN1B, THBD, PIK3CD, CHMP6, LIG4, CAPN14, ARID1B, KPNB1, SHH, TRMT1, CD320, RGS4, PICK1, PINX1, ATP6AP2, SURF1, ADAR, CACNA2D2, TIE1, BRCA2, PAK3, RGN, BAP1, SLC22A5, SELE, KIF7, MTM1, CAPZA2, TXNRD2, ACSS2, MSH4, RPS19, RTKN, UBE2D1, EEF1A2, BCAM, FBXW11, TYROBP, PCCB, VCP, F13A1, VPS35, SMPD3, SPTA1, BCL2, TARDBP, STX7, FBXW7, BAZ1B, PGAM4, ALG13, ASXL1, PTDSS1, GPX1, FXR2, UBE2T, FOS, CHD1L, XPA, SMYD3, CUL1, TGFB1, BAG3, TRAF2, KIF2B, DPAGT1, RAD51, TGFB3, CACNA1A, RETN, ZFP36L2, PTCD2, IDH3G, RAP1B, IL2RB, COX5A, ETNK2, HIRA, TPM1, PEX19, NLRP3, PHGDH, TSPO, OBSL1, AKT1, LAX1, PF4, PRKCQ, RANBP17, NIN, NAPG, PFKFB2, COPS7A, STARD7, PSMD3, CITED2, IL18RAP, SH3KBP1, RREB1, SIRT6, PLEKHM1, CORO1B, PRKCE, RNF135, NEK9, ERCC4, SLC22A6, OFD1, TRIM8, KCNJ10, MEIS1, MAP1B, EBF3, LDHA, NOTCH2, MAP3K3, CCBE1, SLC12A5, GSK3B, WNT11, TAL1, NEK1, ATP7A, GANAB, PPARD, STAM, PDGFRA, SFRP1, POLR2A, PIGN, RELN, PELI2, SCN4B, RPS6KA3, TERT, PARN, NCOA3, NSD1, IRF5, CTTNBP2NL, ISG15, SOX13, RPL35, CALM1, FANCD2, PHB1, EFNB1, SUCNR1, SRCAP, RIT1, GALNT3, TRIP12, RALGPS2, CDKN2A, HLA-B, RING1, PPP1R12A, MAPKAPK2, ATF4, KCNB1, TMEM38A, KCNN3, IMPA1, MDFI, TMEM25, ALMS1, SHANK3, RAC2, OXCT1, TBPL1, JUP, FZD7, STEEP1, TSG101, NOTCH1, POLR3D, CACNG8, WDR45, RAPSN, ATR, RAB11A, RBM8A, CCDC51, TNPO3, PPARA, PSEN1, PIK3R1, CNOT1, SSTR3, FLNA, TLR8, SLC1A5, UBR1, RORA, TP53, PSMD5, XYLT2, ATP1A3, VDR, VAMP2, SLC24A3, PLA2G10, DICER1, FXYD1, NUP85, LAMP1, NDUFS4, ITGA3, NFATC3, PECAM1, HCFC1, COX4I1, MTX2, RASGRF1, SUMO1, MFN2, NEDD4L, DALRD3, NRAS, NQO2, SNRPA, HACE1, YIF1B, CAV2, KRIT1, PTK6, RFC2, SON, LSR, VIL1, SLC9A3, WDR13, UBE2B, CDK5RAP1, SPTLC3, AIP, ZRANB3, MMP9, PPP2R1B, KLC2, TNFRSF1A, CCND1, WAS, WNT1, PPOX, TNFSF4, COX7B, PDGFB, RNF31, NFKBIZ, TPI1, TMED9, PARP9, SYNJ1, THRA, PYCR1, STK11, SLIT2, PTN, TPM3, PRPF3, RAD21, GCDH, POLG, DBT, HTR2A, ALKBH4, DYRK1A, PTBP2, ASH1L, PI4K2B, KCNN4, TAS2R38, TIFAB, HPS1, MAPK1, ZDHHC9, IL10RA, CCR2, SYDE2, BMPR1A, SETMAR, FAM111B, PHYH, ITGB1BP1, RANBP1, APOM, NUP188, ARID1A, CLEC4A, GIMAP5, YTHDC1, PGAM2, CD3E, NKX1-1, NEFH, ERCC6, SH3TC2, PPP1R1B, HEG1, GNAS, TERF2, IRF6, POMT1, CLIP1, PSMD12, RPS27A, G3BP2, ZNF343, PRMT1, VPS28, TRIP11, MAP1A, KIF5B, PIGT, BBS4, OR13C9, NME2, TRPM4, PTPN11, GTF2H5, HELB, STMN1, MYOC, WDR59, GORASP1, PRNP, HOOK2, PRMT7, LAG3, IL1RAPL1, ANAPC2, SDAD1, FYCO1, CASP8AP2, SDCCAG8, SLC25A4, ATM, RAB8A, NCAM1, ARRDC3, CHST3, BLK, RUNX2, PRELP, B3GALT6, LMNA, BLOC1S3, PPIA, PEX7, CD38, ELN, PRKCD, ARSJ, NF1, PSMD2, MECP2, BRSK1, AKAP12, RRAS2, RNASEH1, LYN, STAT6, SVIL, CBFA2T3, SCP2, SEMA4G, PDE6A, NPHP1, IFNG, PLCG2, PEX1, PRKCG, AP4M1, MYB, NDUFB5, TMEM38B, PITX1, PFDN5, ITGB7, ATP6V0A1, SESN2, S100A9, BAK1, PMS2, NR1H4, BCAS3, PMAIP1, PKMYT1, APOL3, CIZ1, CRX, INSR, MYH11, CCDC22, ALDOB, HAPLN4, DUSP6, MBNL1, CD1D, IMPG2, PDE1A, LTBP3, MEFV, MANBA, SKI, DDX54, BCAR3, FBN1, LIPT1, NUP214, STYX

Column: 12920_2022_1306_MOESM3_ESM.xlsx-GO_gene_sets_used_in_the_GSEA-Unnamed_183
Caption: Additional file 3. GO and KEGG gene sets used in the GSEA
Genes (697): PKN1, ABCA4, BMP1, TCF7L2, HSF4, ELMOD1, CAV1, PIGL, ARHGAP17, IMPA2, SLC35E1, SYTL2, NCOA1, LAMA3, SERPING1, TERF1, SPPL2A, PTPRK, TRIP12, MYD88, PLCB3, MAP2K2, SNRPA1, KEL, RAP2A, SPIRE2, RASA2, SRR, MED12, B2M, EEF1A2, MUSK, TRPV4, NOL6, NKX3-1, SOCS1, RPS17, OR52E5, IREB2, SMARCB1, COL12A1, CCL3, NFE2L2, NDN, GHRL, TTC12, PGAP1, TGFB3, EEF2K, XYLT2, ABCD4, BRD4, RAB1A, KLHL22, IRS2, RNF168, NRAS, RPS13, MDK, NDUFV2, TERT, ERCC2, MAF, PSD2, ARID1A, AVP, USP8, PRKCH, PGGT1B, BAZ1B, NFKB2, SPP1, PAK1, MCOLN3, GPX1, STAG2, RTEL1, TRMT1, SYP, SSTR3, TYK2, DYRK1A, BCL2L12, RAD21, LEP, TIMP1, SPOP, CAPZB, IFNGR1, TRIP13, PHF21A, MAP3K9, TLR4, PPARD, CCNG2, PRKRIP1, YTHDF2, TDRD1, CD247, IRF5, NAGLU, PPP1R9A, WDR26, MAPK1, PRKRA, PIWIL1, PIF1, NUS1, MRPL41, ARX, PELI1, ACADVL, MASP1, KCNN2, DHX16, MYH3, NDUFS3, PSMC4, NODAL, DACT1, LAMB3, CSF1R, AURKB, ATP7A, MTMR4, WT1, HLA-B, OPA1, CD40, TGFBR2, LRP1, HDAC11, PDGFB, CALM2, CAPN3, ADAMTSL3, CYP21A2, PRKACA, POLR2B, FLII, ATP6V0A2, KIFC2, FBXW7, KIF3C, CKAP5, RTN4RL2, HPRT1, ANAPC2, ST3GAL3, SLC2A1, CDC14A, BMP2, DMXL2, TAS2R16, MYH10, PLCB2, MTCP1, CUL4B, NEK1, DLST, BCL2, COX5A, ASPSCR1, MYO9B, NRIP1, PACSIN1, VPS33A, ERLIN2, PURA, ADARB1, PARS2, PROK2, MX2, RNF13, CD63, MCTP2, RP1L1, APAF1, RPL35, TMEFF1, USP5, ZC3H12A, ERCC6, RAB3IL1, LIF, GABRD, ARF1, ST3GAL5, TLE6, EZH2, AUH, PRKCSH, RB1, NPC1, ATP12A, PSAP, FAT4, PLA2G3, ABCG8, CARD11, TMEM43, MTMR6, RPS6KB1, LYN, SLC12A2, PSMB3, TMSB4X, NHERF1, ALDH7A1, PSMD4, STYX, TDRD7, SRI, USF1, ACHE, SNCA, IFT80, IL2RG, NUMA1, ANK1, TSPO, SNRPN, KCNMA1, PLXND1, UBE2O, PPP1R12B, CCL5, JUP, BCL11B, KRT1, TMUB2, SUMO1, MEN1, ZNF580, NCBP1, ALDOA, NR4A2, SAA1, MYLK, SURF1, SOD1, MEF2C, NEUROD2, PEX16, LOXL3, NOTCH2, PPP1R11, BAP1, SULF2, MAP1B, CCL2, FANCF, FOXRED2, PSAT1, ALS2, GNAO1, TRH, SMARCC2, BRD2, CD19, ANTXR1, IRX1, PF4V1, PHF2, SIX4, TLR2, COX4I1, PRKACG, TRIM8, COG6, PECAM1, TLR1, OFD1, RPS26, ABCA1, SHH, RGS16, SUPV3L1, PIK3R1, ATM, PACS1, IGFBP6, RNF121, PLA2G10, SPTBN4, HRAS, STX8, UGCG, NCK1, RPL31, GATA4, CHST7, PTPN7, PSMD7, UBE2T, EDEM1, COL14A1, SLC25A23, HERC5, SLC23A2, PPP1CB, HAVCR2, CEP70, PLEKHA3, TMCO1, GUCA1C, CD72, AMACR, ARRB1, PRKCI, BRPF1, MNT, CACNA1A, GABRG2, IFT81, LMX1B, PTPRC, PLN, MPST, SPAG16, RRAS2, TLR9, GPX2, CAT, PTGER4, PMM2, NSFL1C, ATP6V1E1, TRAF6, STK17B, ZNF141, TRAPPC4, TRIM4, HTR2C, BMPR1A, PRG2, RNASET2, TRPM7, ZDHHC9, SON, SEMA4C, RAB23, PF4, IDUA, AURKAIP1, POMT2, IL16, PPP2R2A, LIMA1, IGHMBP2, NR1D1, MSN, APRT, MAPK3, FFAR1, NRP1, SMPD2, APC, BMPR2, DYSF, MRPL49, HMGA1, LCP1, UBB, MID2, HK1, UBE3A, TMTC3, ROCK1, CACNA1D, CYP17A1, PPP2CA, IL2RA, ASCC1, POLR3A, POLR1D, MYO7A, NPPA, DHDDS, ZFP36L1, HAGH, PEX19, RPS21, SYK, IL18R1, AGPAT5, CD3E, REST, PRNP, PPP1R12A, CDH1, LTBP3, PIK3CA, JAK2, STYXL1, DVL1, MTHFR, FARS2, PRKAA1, MSR1, FGFR3, OCRL, ATG10, GJB1, P2RX3, PML, P2RY1, MTDH, PDCL3, GLUD2, CCL21, SIX3, PSMD11, NEFL, DALRD3, KLHL7, CLCNKB, PLSCR1, TRIM68, TBC1D7, MYEF2, NAPA, NIN, TBCD, KIF11, TNFRSF4, CEP152, SLC39A8, PTN, MAP3K1, IKBKB, TBL1X, RARA, ZC3HAV1, EMD, MRAS, UBE2D3, RARB, RAN, TACSTD2, TMC5, RAB3A, ALDH1A2, C1R, FHL1, HEXB, SP1, CENPF, PIK3C2A, TFR2, BBS2, PTRH2, UNC119, GTF2IRD1, NOTCH1, ITGA2, SYNJ1, PRTN3, TNIK, NR2F2, SLC3A2, WDFY3, TPCN1, PCYT1B, SYNJ2, BBS7, PSEN1, CHMP2B, PTK6, DOT1L, GNL3L, CHMP4C, SMAD4, TMF1, SLC10A3, MYO1B, C3AR1, WDFY1, BCL6, BBS1, NOTCH4, IRS1, MAP3K4, NME3, RAB11FIP1, STIM2, LAG3, CLEC7A, TSPAN7, SCOC, NUCKS1, RPL15, CUL2, NDUFV1, CYP26B1, PSMF1, HOXA5, SIN3A, LAMB2, GUF1, ATP6V1B1, PEX7, AURKA, PDCD1, IL1B, SELP, MYO5B, TTBK2, IRF2BP2, TESK1, GPR101, FXR1, PSMA2, RHOT1, XPC, RIOK3, RNF135, PRDX2, IFT52, PTPN14, WNT3, RAF1, GPR68, NUBP1, WNT2B, NEK2, DHTKD1, HYCC1, RPN2, RAB11A, BAD, RPS24, BST1, APBB1IP, NF2, RBM8A, CDK5RAP3, RAB8A, SERPINE2, LIPE, CD2, GLYCTK, THBS1, REV1, TBX22, AMMECR1, LATS1, NOVA1, MAD1L1, NOC4L, WNT10B, CSTB, AFG2B, PSMD2, ISL1, SLC26A6, HCFC1, ARF6, UBE3B, SLC9A7, PCNA, IGF2R, FANCA, EVC2, CBR3, DYRK2, IKBKG, LMOD3, MDM4, PDCD5, PPP1R9B, ITGA3, UBE2G1, CCM2, SSH3, CTNNB1, SLC16A2, GPC4, JAG1, VPS11, BID, PHOX2B, AP2S1, SDHB, PPP1R1B, CAV3, MBP, C4BPB, MST1, PPARG, LMNA, SLC37A4, ABCB1, LONP2, PEX10, TBCE, SNTA1, PARD3, KIAA0319, RDX, PPM1D, HMGA2, STAG1, CBLB, OGT, SRC, PPIB, KLF5, STX16, PDE2A, TNRC6C, ARHGAP18, TNPO1, WAC, FOXP3, GATA2, RPL23, ITGA5, MAP2, PRKDC, TSC1, PRDX1, PLEKHG2, CHRNG, OTX2, FBXO11, L1CAM, SLC30A1, PSMC5, AGRN, DLG3, XYLT1, INPP5D, MECP2, PPP1CA, PEX13, KCNAB2, LSG1, CD74, PSMD13, ATP6AP1, SNRPA, TOMM20, BAG3, LAMA5, MARK1, PRKAR1A, UBE2B, WNT1, TLR7, IDH1, SLC20A2, DAG1, CDKN2C, WNT2, ITPR1, RASA1, HES3, PTPN1, NUBPL, GALT, LTBP1, VDAC1, PTPN11, TMEM63A, ASXL2, LIG4, EPC1, GM2A, KIF15, CASP10, MMP21, NDUFB5, NME2, PSMC1, BCAR3, ASCL2, ELN, SFRP2, SCNN1B, SLC13A5, HCCS, WASL, INPPL1, FANCB, MAPRE2, SIRPG, RIN2, BRCA2, CD40LG, NDUFB6, ABCG1, SCN5A, SMAD3, MEF2A, PDE4D, KCNE1

Column: 12920_2022_1306_MOESM3_ESM.xlsx-GO_gene_sets_used_in_the_GSEA-Unnamed_184
Caption: Additional file 3. GO and KEGG gene sets used in the GSEA
Genes (672): RIT1, ZNF205, TK2, CACNA1E, TPM2, SDHD, TREM2, MYF6, OPA1, BMX, OTX1, MITF, CHRNA10, SLC25A16, PHIP, SPHK2, ACTB, POLG, GABRA5, ETNK1, ERCC3, ACTR10, PLA2G10, RNF135, TNFRSF1B, SHH, HAVCR2, PRKCG, TMEM63B, CHAC1, MYD88, TFRC, PICK1, CUL1, NRP1, RAB20, STIM1, APOA1, EXOSC3, NCK1, INSR, ALG14, DMXL2, ACVR1, TLR4, CPEB4, ELOVL5, DNAJC3, DPAGT1, BBS4, TRIM52, PIGA, ITCH, NTRK1, IL17RC, NOS1, STAMBP, MEOX1, C1S, FANCL, LIG4, CD46, MAPK1, NONO, BCL10, SLAMF8, SDHB, BCL11B, SH3BP2, PIK3R1, MAP3K11, USP7, CACHD1, PACSIN1, SCAMP1, KISS1, RAB33B, SPAST, SARS2, CHCHD2, CYP4F12, CXCL12, RPL31, AIP, NDUFB6, PTPN9, RPS14, SET, ZNF557, ADAMTS10, PSMC5, FCHSD2, ERCC6, RPL15, SUMO3, CACNA1H, MYO10, COX7B, GPC3, SDHA, VCPIP1, HDAC8, PLAGL1, ISL1, PCCA, RIPK2, PKHD1, CXCL10, PIGV, LAMP1, CDK10, CARD9, GNPTG, MYO7B, FRAS1, PPP2R1A, CSNK2B, FANCE, SESN2, PADI6, KRAS, SF1, FLNA, NUMB, ERLIN2, OXTR, THAP7, TNKS2, CAPN3, TBCE, UBC, BMP2, EPB41L4B, TAS2R10, ADAMTSL2, MAP2, MLC1, CD3D, FXYD1, RRAS2, RARG, POLR2C, ZC3H12A, PPP1CB, ARID2, PRKACB, FFAR3, ATP6V1B2, PSME1, TBC1D24, BFSP2, RFC2, AKT1, BIRC6, IFT20, PRKCI, RAB3A, HCN1, SEC23B, PRKX, RPS17, PSMD3, BTK, ACR, HIRA, DYNC2H1, MYOCD, CST7, PLCE1, POU2AF1, FOXH1, PRAMEF8, PTPN11, PEX12, NTSR1, INPPL1, SECISBP2, SHOX2, SUPT7L, SGCB, HDAC10, PEX5L, SPP1, SERPINE1, NPHP1, LEP, UMOD, TLR7, SNTB1, ARHGEF10L, KRT1, PTS, NFKB2, ASXL1, TALDO1, HADHA, AFF4, APP, EEFSEC, SPIRE1, TTC7A, VPS37A, BAG5, ALDH8A1, NOTCH1, AP4B1, ACADVL, PLAA, ATP6AP1, PSMA2, MAP1A, LDB3, METTL3, SREBF2, IARS2, POMT2, ZFP36, TCF4, TRIO, ADAR, VHL, NAP1L2, ARL13B, CD40LG, PPP2R5B, MRC2, MYO1C, PAK3, MMP14, NME4, LMOD3, RAPGEF6, PIK3CB, MMP1, NDUFB7, KCNJ10, MAP2K2, SLC19A1, PURA, FKRP, NDP, PSMD5, JUN, ADAM19, PTPRO, RHOA, STAG1, HNF4A, KIDINS220, PIK3CA, CCL5, MSH2, TNFSF13, HERC2, GTF2IRD1, NMNAT1, MAPK8, OFD1, PDE4A, GPX3, ARL3, ATP1A4, HESX1, ITGA6, NFIX, TNXB, SYNJ1, DCC, GATA1, ITGAM, PRKACG, CLN5, SEMA3E, EDEM3, AXL, RPL5, TRPC7, USP4, NLRP3, NAGLU, ACAD11, RASSF2, RAB4A, SLC35D1, RELN, WT1, PSEN1, MFN2, ENY2, TNF, MRPL12, IFT88, KCNMB1, IL2RB, PTPRN, CALM2, PROP1, PRKDC, SLC7A7, TGFB3, PTPN22, PSMD12, SMARCB1, BLMH, RB1, SMO, RIN2, XYLT2, PHLDA2, PHYH, PMPCA, GATAD2B, UBE2L3, SNRPB, FGF23, RREB1, BAP1, PFN1, GP1BB, HOXA7, HTR6, SKI, CPNE3, CD44, MYL2, RPS24, IL23A, NPM1, WNT6, STAR, PI4K2B, PIF1, MRAP, POR, IL6, PTEN, PTPN2, LRP1, PKN2, SNCA, CLCN4, SLC23A1, CARD11, NCOR1, SLC2A4, PIK3R2, BCR, FBXL8, CD200, KLF7, LEPR, BTG1, NASP, NUCKS1, TRPC4, ALG9, CCL19, NEK2, TRNT1, SLC22A13, MAP3K5, RFWD3, USP11, VDR, IL4, P2RX4, MCOLN1, TPM1, VPS18, NCBP1, NF1, MEF2C, ACTL6B, INPP1, IGFBP7, TERT, C19orf12, NEUROG1, PIGT, PSMA3, UBE3A, MAPK7, TACC1, CALM3, KLK7, TMC7, ST7L, TTN, IL1R1, RECK, ATR, HDAC3, RPSA, EPS8L1, PDE6G, PSMB9, MEF2A, RPS6KB1, CAMK4, TIAM1, MTA2, DTNBP1, SMARCE1, IGFBP3, CALCR, CLDN5, UPF3B, KIF5A, ATP2A2, SERPINH1, MCCC1, FZD1, MRPS28, CCDC47, CCNH, KCNB1, PSD2, PAK1, PLCB3, PARS2, ZNF141, MEGF8, ATP6V0A2, CSPP1, PROKR2, CDKL5, CASP3, PPP1CA, SH3PXD2B, PPP2R2B, SHARPIN, RASAL1, CDC50A, GRIK2, CALD1, CD81, PDC, IL3RA, SPIN2B, FARP2, MTFMT, CROT, MECP2, LGALS9, DVL1, RPS3, NUP188, NOVA2, CACNA1B, RIC8A, PRKAR1A, SLC39A13, AZGP1, RBCK1, DDX6, DNAJC13, UCN, SDHC, SENP7, ENPP1, DVL3, PPP3CA, LRFN4, ANK1, CUL4B, RPS6KB2, HCRT, BANF1, IFT54, MYSM1, CALR, CUL4A, TUBB6, TLR2, WNT3, LAMB2, COASY, FGFRL1, KLF4, SMAD2, ASPH, IDUA, PTPRS, NEFH, TNPO3, FREM2, BMPR2, STXBP1, ARID1A, MVP, MRPL40, ADAMTS1, PENK, IFNG, SMARCA4, GABRD, SNTA1, MAG, SULT1A3, MED12, OXA1L, TAOK1, CD84, WDR35, GTF2E2, ROCK1, SON, SLC9A6, SLC35A2, MARK3, FKBP6, ITGB1BP1, TAC3, RPS28, RPS29, TMEM41B, PRNP, RSRC1, PSMB4, CAV3, STAT6, RDX, TFR2, TRMT1, CNOT2, PCNA, RHOT1, LRP6, KCNK5, ACRBP, PORCN, ATP6V1B1, FOXE1, PLXNA3, AFG3L2, DACT1, PIK3C2A, ACTR8, MYO9A, CCM2, TRIAP1, CD3E, BAD, PPM1D, NFIB, RANGAP1, MAK, WDFY3, CHD7, ATG9A, HP, RRM2B, ANTXR1, MAPKAPK5, ELOVL4, SMC3, MDM2, NKX2-6, KCNQ1, KLHL7, PNPLA8, ZMYND10, PNPT1, RSPO3, TWIST1, CYCS, WNT7A, PMAIP1, CCND1, ABCB4, ZC3H8, IQGAP1, SMURF2, PLA2G6, PRSS12, GRIN2B, USP9X, BCL2L1, PDGFB, NR1I2, CANT1, RFPL1, TSEN2, ATP2A1, IRF5, TBL1XR1, NDUFS4, HSPG2, RDH14, SCN7A, RNF125, PIGN, TSG101, MAOB, TSC1, MYOD1, BGN, OR4X1, DYRK1A, IRS4, FOXP1, PLA2G2A, TARBP1, GNE, GCH1, TGFB1, TRHR, PF4V1, TRIM62, ATRX, ALDH1A2, NAGS, NDST1, MTMR4, MTAP, ATXN2, TNFRSF13B, EBF3, TGIF1, PSMD8, FSCN3, RPS6KA3, MDFI, CTNNB1, TAOK2, ATP7A, SULT1A4, IL17D, RPAIN, SNRPN, DUOX1, ATM, LAX1, PODXL, COQ5, TYRO3, PECR, ARHGAP4, SLPI, NEXN, ATP2B3, PGM5, SCTR, PPP1R9B, USP26, SAMD9L, RNASEL, TSC2, PPP1R14D, GALNS, TRIM8, KCND1, IL6R, PARD3, TRPM2, RPS6KA5, NOL9, CTDP1, LTBP3, NDN, QKI, PLOD1, RAB3B, SORL1, CHRNG, AP3B1, SEC63, MAP4, ALDOA, FURIN, PTPN1, MYBPC3
